Paper: PMC11519105
Source: Rummagene, which extracts columns of genes from supplementary tables. Genes are given as human symbols even where the study used another organism, and not in the table's order.

Column: 125_2024_6274_MOESM1_ESM.pdf-6-KIR
Genes (12): KIR2DL1 KIR2DL4 KIR3DL2 KIR2DL3 KIR2DL2 KIR2DS4 KIR3DS1 KIR2DS3 KIR2DS1 KIR2DS2 KIR3DL1 KIR2DS5
